Paper: PMC10788216
Gene lists read by software from the paper's tables and supplementary files (Rummagene). Names were converted to human gene symbols, whatever the organism studied; row order is not kept.

Column: mmc1.pdf-2-Unnamed_0
Genes (22): ADRM1, AMT, ANKRD52, ARL9, BBIP1, CDK10, CLDN2, COMMD1, CRACR2B, FYCO1, GJB4, GNPTAB, LEPROT, NPLOC4, NRM, PGA3, PGA4, PGA5, POU2AF2, PRIMA1, RNF141, SYNGR1

Column: mmc1.pdf-3-KCNAB2
Genes (18): ACAD11, ALDH9A1, AP1S1, BBS1, C19orf33, CIDEB, CPLX2, EID1, KRTAP2-3, MRPL16, PSMC1, SF3A2, SHCBP1L, SMIM24, TAB2, TTPAL, UCK1, WLS
